Paper: PMC3383686
Source: Rummagene, which extracts columns of genes from supplementary tables. Genes are given as human symbols even where the study used another organism, and not in the table's order.

Column: pone.0038150.pdf-0-Genes
Genes (7): ERCC1, ERCC2, ERCC5, GSTM1, GSTP1, RRM1, XRCC1
